Paper: PMC11374278
Source: Rummagene, which extracts columns of genes from supplementary tables. Genes are given as human symbols even where the study used another organism, and not in the table's order.

Column: ms9-86-5179.nxml-Table_1-Phenotype
Genes (17): CCL2, CCL27, CCL5, CRP, CXCL1, CXCL9, IL10, IL13, IL17A, IL18, IL1RN, IL2, IL6, IL7, MIF, TNFSF10, TXLNA
